Source: Rummagene, which extracts columns of genes from supplementary tables. Genes are given as human symbols even where the study used another organism, and not in the table's order.

Genes (30): ALK ARID1B ARID2 ASXL1 ATM ATRX BCORL1 BRIP1 CDKN2A DOT1L FLT3 GLI2 IKBKE IL7R KMT2B KMT2C MAP3K14 MSH3 NBN NCOR2 NOTCH4 PDE11A PIK3R2 PRKDC PTEN RICTOR SETD2 TET2 TP53 VEGFC
Column: oyae154_suppl_supplementary_material.docx-0-Variables; oyae154_suppl_supplementary_material.docx-1-Variables

Paper: PMC11546768
